Paper: PMC12720345
Gene lists read by software from the paper's tables and supplementary files (Rummagene). Names were converted to human gene symbols, whatever the organism studied; row order is not kept.

Column: main.nxml-Table_1-Unnamed_0
Genes (9): CCR2 CD4 COL12A1 CPXM2 ICOS LUM POU2AF1 RNF152 TBX21

Column: mmc10.xlsx-Skin_vCHPKwt_vs_Mock_Global-Unnamed_46
Genes (6): AKR1D1 CALD1 FUS RRBP1 SLC16A1 TSTD1

Column: mmc10.xlsx-Skin_vΔCHPK_vs_vCHPKwt_Global-Unnamed_33
Genes (5): API5 DDTL EIF5A TIMP2 TNC

Column: mmc10.xlsx-Skin_vΔCHPK_vs_vCHPKwt_Global-Unnamed_46
Genes (9): ABI1 GGPS1 HTRA2 NANS RPIA RPL22L1 SAP18 SAR1B TNC

Column: mmc11.xlsx-Skin_vCHPKwt_vs_Mock_RNA-Symbol
Genes (411): AARS1 ABCC5 ABLIM1 ABLIM3 ACHE ACKR4 ADAM33 ANKK1 ANXA1 APAF1 APBB1IP APCDD1 ARC ARFGAP3 ARHGAP15 ARHGAP28 ARHGAP39 ARHGDIB ARPC1B ASB2 ASPM ATF3 ATP10A ATP13A4 ATP2A3 AXIN2 B2M B3GNT5 BAK1 BATF3 BCL2A1 BHLHE23 BIN2 BORA BTLA BUB1B C1R C1S C1orf21 C8orf48 CA2 CALHM2 CCL4 CCN1 CCN3 CCR2 CCR7 CCSER1 CD28 CD36 CD38 CD3D CD3E CD4 CD48 CD74 CDH11 CDR2 CENPF CEP55 CFH CH25H CHST2 CKAP2 CMPK2 CMTR1 CNP COL12A1 COL1A1 COL1A2 COL3A1 COL4A1 COL6A1 COL6A2 COL8A1 CPXM2 CRABP2 CRH CRYBG2 CSTA CTH CTLA4 CTSC CTSS CXCR4 CYTIP DACT1 DCAKD DCBLD1 DDX60 DENND10 DGCR6 DHX58 DLK1 DNAH5 DNAH8 DOCK2 DOCK8 DPYD DPYSL3 DSC1 DTX3L DUSP4 DYNLL1 E2F8 EAF2 EDNRA EGFLAM EIF2AK2 EIF4E2 ELMO1 EMB EMILIN2 EPDR1 EPGN EPSTI1 ERAP1 ERC2 ERMN ERO1A ETS1 EXPH5 FAAH FABP5 FAM78A FAS FBN1 FCRL4 FGD4 FLI1 FOLH1 FOS FOXI1 FOXI3 FOXN1 FREM2 FSTL3 FZD10 FZD5 GABRA5 GALNT14 GBA2 GBP1 GCFC2 GFI1 GIMAP8 GJA1 GLIPR2 GMFB GNMT GPNMB GPR132 GPR171 GPR174 GPR27 GPRC5A GPT2 GPX3 GRAP2 GRHL1 GRK3 GZMA H3C1 H3C13 H3C15 H4C2 H4C4 H4C9 HELZ2 HEPHL1 HEXIM1 HMGA2 HSPB9 ICOS IER3 IFI27L2 IFI35 IFI6 IFIH1 IFIT5 IGFBP2 IGFBP5 IL10RA IL16 IL18 IL21R IL2RB IL2RG IL34 IMPA2 INPPL1 INSYN2B IRF1 IRF4 IRF7 IRF9 ITGB2 ITK JAK3 JARID2 JCHAIN KCNA1 KCNN3 KCNQ5 KCNRG KIF14 KIF26A KIF2C KRT13 LAG3 LAMA4 LAMB1 LAMP3 LAPTM5 LARP1B LCP1 LCP2 LCT LIMCH1 LIPA LOXL2 LRRC75A LTBP1 LUM LY6E LYG2 MAFB MALL MAML3 MAN1A1 MAT1A MAT2A MCF2 MCHR1 MCM2 MCM4 MDK MECOM MEGF10 METRNL METTL9 MIF MITD1 MMP11 MMP2 MMP7 MOGAT1 MOV10 MX1 MYO1D MYO1F MYO1G NANP NCAM1 NCKAP1L NELL2 NEU2 NFKB2 NID1 NISCH NLRC5 NMI NPM3 NR0B2 NT5DC2 NT5DC3 NUF2 NUSAP1 OASL OGFR OLFM3 ONECUT2 OPRD1 P2RX7 P2RY10 P2RY8 PA2G4 PARM1 PARP12 PARP14 PARP9 PCDH7 PDE3B PDGFRB PEAK3 PEPD PHF11 PHOSPHO1 PLCL2 PLK1 PLPP3 PML PNPLA8 POLN PON1 POU2AF1 PRC1 PRDX6 PRKCB PRMT1 PSME1 PSTPIP1 PTAFR PTN PTPN22 PTPN6 PTPRC PTPRZ1 PUDP RAB44 RAC2 RAPGEF3 RASSF2 RASSF5 RCAN2 RFTN1 RGS1 RHOF RHOG RIN3 RIPPLY3 RNF152 RNF208 RNF213 ROR1 RSAD2 S100A10 SACK1A SACK1D SACK1G SAMD9L SAMHD1 SAMSN1 SATB1 SELPLG SERPINF1 SH2D1A SH3RF2 SLA SLAMF1 SLBP SLC16A3 SLC16A9 SLC17A6 SLC20A2 SLC2A6 SLC6A6 SLC7A11 SLC7A4 SLC9A9 SLCO2A1 SLIT1 SLIT3 SMC4 SMCHD1 SMIM19 SNX10 SOCS3 SPAG5 SPI1 SPIRE1 SPP1 ST6GALNAC2 STAT1 STAT4 STK10 SUSD3 SYNGR1 SYT8 TAP1 TAP2 TAPBP TAPBPL TBX21 TCF7 TFAP2C TGM6 THYN1 TLL2 TLR3 TM4SF1 TMEM140 TMEM168 TNFRSF1B TNFRSF25 TNFRSF9 TOX TPD52L1 TPRN TRANK1 TRIB2 TRIM25 TSC22D4 TTC31 UACA UBASH3A UBE2L6 UNC5B VAMP1 VCAN VSIG8 WNT5A WNT5B ZAP70 ZC3HAV1 ZNF367 ZNF385B ZNF516 ZNF703 ZNF831 ZNFX1

Column: mmc11.xlsx-Skin_vCHPKwt_vs_Mock_RNA-Ensembl_GenBank_Gene_Symbol_-_human_HUGO_HGNC_Entrez_Gene
Genes (413): AARS1 ABCC5 ABLIM1 ABLIM3 ACHE ACKR4 ADAM33 ANKK1 ANXA1 APAF1 APBB1IP APCDD1 ARC ARFGAP3 ARHGAP15 ARHGAP28 ARHGAP39 ARHGDIB ARPC1B ASB2 ASPM ATF3 ATP10A ATP13A4 ATP2A3 AXIN2 B2M B3GNT5 BAK1 BATF3 BCL2A1 BHLHE23 BIN2 BORA BTLA BUB1B C1R C1S C1orf21 C8orf48 CA2 CALHM2 CCL4 CCN1 CCN3 CCR2 CCR7 CCSER1 CD28 CD36 CD38 CD3D CD3E CD4 CD48 CD74 CDH11 CDR2 CENPF CEP55 CFH CH25H CHST2 CKAP2 CKMT1B CMPK2 CMTR1 CNP COL12A1 COL1A1 COL1A2 COL3A1 COL4A1 COL6A1 COL6A2 COL8A1 CPXM2 CRABP2 CRH CRYBG2 CSTA CTH CTLA4 CTSC CTSS CXCR4 CYTIP DACT1 DCAKD DCBLD1 DDX60 DENND10 DGCR6 DHX58 DLK1 DNAH5 DNAH8 DOCK2 DOCK8 DPYD DPYSL3 DSC1 DTX3L DUSP4 DYNLL1 E2F8 EAF2 EDNRA EGFLAM EIF2AK2 EIF4E2 ELMO1 EMB EMILIN2 EPDR1 EPGN EPSTI1 ERAP1 ERC2 ERMN ERO1A ETS1 EXPH5 FAAH FABP5 FAM78A FAS FBN1 FCRL4 FGD4 FLI1 FOLH1 FOS FOXI1 FOXI3 FOXN1 FREM2 FSTL3 FZD10 FZD5 GABRA5 GALNT14 GBA2 GBP1 GCFC2 GFI1 GIMAP8 GJA1 GLIPR2 GMFB GNMT GPNMB GPR132 GPR171 GPR174 GPR27 GPRC5A GPT2 GPX3 GRAP2 GRHL1 GRK3 GZMA H3C1 H3C13 H3C15 H4C2 H4C4 H4C9 HELZ2 HEPHL1 HEXIM1 HMGA2 HSPB9 ICOS IER3 IFI27L2 IFI35 IFI6 IFIH1 IFIT5 IGFBP2 IGFBP5 IGLL1 IL10RA IL16 IL18 IL21R IL2RB IL2RG IL34 IMPA2 INPPL1 INSYN2B IRF1 IRF4 IRF7 IRF9 ITGB2 ITK JAK3 JARID2 JCHAIN KCNA1 KCNN3 KCNQ5 KCNRG KIF14 KIF26A KIF2C KRT13 LAG3 LAMA4 LAMB1 LAMP3 LAPTM5 LARP1B LCP1 LCP2 LCT LIMCH1 LIPA LOXL2 LRRC75A LTBP1 LUM LY6E LYG2 MAFB MALL MAML3 MAN1A1 MAT1A MAT2A MCF2 MCHR1 MCM2 MCM4 MDK MECOM MEGF10 METRNL METTL9 MIF MITD1 MMP11 MMP2 MMP7 MOGAT1 MOV10 MX1 MYO1D MYO1F MYO1G NANP NCAM1 NCKAP1L NELL2 NEU2 NFKB2 NID1 NISCH NLRC5 NMI NPM3 NR0B2 NT5DC2 NT5DC3 NUF2 NUSAP1 OASL OGFR OLFM3 ONECUT2 OPRD1 P2RX7 P2RY10 P2RY8 PA2G4 PARM1 PARP12 PARP14 PARP9 PCDH7 PDE3B PDGFRB PEAK3 PEPD PHF11 PHOSPHO1 PLCL2 PLK1 PLPP3 PML PNPLA8 POLN PON1 POU2AF1 PRC1 PRDX6 PRKCB PRMT1 PSME1 PSTPIP1 PTAFR PTN PTPN22 PTPN6 PTPRC PTPRZ1 PUDP RAB44 RAC2 RAPGEF3 RASSF2 RASSF5 RCAN2 RFTN1 RGS1 RHOF RHOG RIN3 RIPPLY3 RNF152 RNF208 RNF213 ROR1 RSAD2 S100A10 SACK1A SACK1D SACK1G SAMD9L SAMHD1 SAMSN1 SATB1 SELPLG SERPINF1 SH2D1A SH3RF2 SLA SLAMF1 SLBP SLC16A3 SLC16A9 SLC17A6 SLC20A2 SLC2A6 SLC6A6 SLC7A11 SLC7A4 SLC9A9 SLCO2A1 SLIT1 SLIT3 SMC4 SMCHD1 SMIM19 SNX10 SOCS3 SPAG5 SPI1 SPIRE1 SPP1 ST6GALNAC2 STAT1 STAT4 STK10 SUSD3 SYNGR1 SYT8 TAP1 TAP2 TAPBP TAPBPL TBX21 TCF7 TFAP2C TGM6 THYN1 TLL2 TLR3 TM4SF1 TMEM140 TMEM168 TNFRSF1B TNFRSF25 TNFRSF9 TOX TPD52L1 TPRN TRANK1 TRIB2 TRIM25 TSC22D4 TTC31 UACA UBASH3A UBE2L6 UNC5B VAMP1 VCAN VSIG8 WNT5A WNT5B ZAP70 ZC3HAV1 ZNF367 ZNF385B ZNF516 ZNF703 ZNF831 ZNFX1

Column: mmc11.xlsx-Spleen_vCHPKwt_vs_Mock_RNA-Symbol
Genes (1366): ABCB1 ABCB11 ABCC8 ABCC9 ABI3BP ABTB2 ACKR3 ACKR5 ACOT7 ACP3 ACSL1 ACSS3 ACTA1 ACTA2 ACTG2 ADA2 ADAMDEC1 ADAMTS1 ADAMTS12 ADAMTS15 ADAMTS18 ADAMTS3 ADAMTS5 ADAMTS6 ADAMTS7 ADAMTS8 ADAMTS9 ADAP1 ADCY2 ADGRA1 ADGRG2 ADGRG6 ADGRL2 ADGRL3 ADGRL4 ADIPOQ ADM ADORA2A ADRA1B ADRA1D ADSS1 AEBP1 AFAP1 AFAP1L2 AGRN AGTR2 AHNAK2 AHRR AKAP12 AKR1B10 ALAD ALDH1A3 ALDOC ANGPT4 ANGPTL2 ANK2 ANK3 ANKRD13B ANKRD50 ANPEP ANTXR1 ANTXRL ANXA1 ANXA5 AOC3 APOLD1 APP AQP1 AQP3 AR ARF4 ARFGEF3 ARHGAP19 ARHGAP21 ARHGAP23 ARHGAP28 ARHGAP31 ARHGEF12 ARHGEF17 ARHGEF28 ARHGEF39 ARHGEF4 ARHGEF9 ARL14 ARL4C ARL5B ARMC2 ARRDC1 ARSH ASAP3 ASB2 ASPM ASTN2 ATOH8 ATP10A ATP11A ATP1B4 ATP8A2 B3GALT1 B3GLCT B4GALNT3 BACH2 BAG3 BAMBI BARD1 BASP1 BATF3 BCAR1 BCAS1 BCHE BCL11A BCL11B BCL2A1 BCO2 BICC1 BIN1 BIRC5 BLK BLVRA BMP4 BMPER BMPR1A BMPR2 BOK BORA BRCA1 BRINP2 BTG2 BTLA BUB1 BUB1B C11orf24 C11orf96 C14orf132 C19orf12 C1QL2 C1QTNF1 C1QTNF2 C1QTNF5 C1orf21 C7 C8B CA2 CA8 CABLES1 CACHD1 CACNA1H CACNA2D1 CACNB2 CACNG3 CADM2 CALCRL CALD1 CALHM2 CALHM5 CALML4 CAPN5 CASP8 CASQ2 CASR CASTOR1 CAV1 CAV2 CAVIN1 CAVIN3 CAVIN4 CBY2 CCBE1 CCDC50 CCDC80 CCL1 CCL17 CCL19 CCN3 CCN4 CCNA2 CCNB1 CCNB3 CCND3 CCNE2 CCR10 CCR2 CCR5 CCR6 CCR8 CD109 CD1C CD200R1 CD226 CD24 CD248 CD28 CD4 CD5 CD6 CD79B CD8A CD8B2 CDC20 CDC25A CDC42EP1 CDC6 CDCA2 CDCA3 CDCA7 CDCA7L CDH11 CDH13 CDH4 CDH5 CDK1 CDK2AP1 CDKN2A CDKN2B CDO1 CDON CDR2 CDT1 CDYL2 CECR2 CELSR1 CELSR2 CENPE CENPF CENPH CENPI CENPK CENPL CENPM CENPN CENPO CENPU CENPW CEP55 CERCAM CERS1 CFD CHAC2 CHAF1B CHEK1 CHGB CHMP4C CHRNA7 CHST13 CHST15 CHTF8 CILP CIP2A CIT CITED2 CKAP2 CKS1B CLDN5 CLEC3B CLEC5A CLIC4 CLIC5 CLMN CLMP CLRN3 CLSTN2 CMPK2 CNMD CNNM1 CNTFR COL12A1 COL14A1 COL18A1 COL1A1 COL1A2 COL21A1 COL22A1 COL24A1 COL3A1 COL4A1 COL5A1 COL6A3 COL8A1 COLEC10 COLEC12 CPAP CPE CPEB2 CPNE8 CPQ CPXM1 CPXM2 CR1 CRACD CRIM1 CRIP2 CRISPLD2 CRTAP CSPG4 CSRNP1 CSRP1 CSRP2 CTBP2 CTLA4 CTNNA2 CTSK CTSO CTTNBP2 CUEDC1 CXCL12 CXCL13 CXCR4 CXCR5 CXXC5 CYBB CYBRD1 CYGB CYP1B1 CYP2D6 CYP4V2 CYP51A1 CYSLTR2 DAAM2 DACH1 DACT1 DAPP1 DBN1 DBNDD2 DCHS1 DCK DCN DCTD DDAH1 DDIT4 DDR2 DDRGK1 DDX4 DDX60 DENND2B DEPDC1 DEPDC1B DEPTOR DES DGKI DHCR24 DHFR DIO3 DIP2C DLC1 DLGAP5 DMD DNA2 DNAH3 DNAJC9 DNER DOCK1 DOK3 DOK6 DPP6 DPP7 DPT DPYSL2 DST DTL DUSP15 DUSP3 DUSP6 DUT E2F1 E2F2 E2F7 EBF1 ECHDC3 ECRG4 EDIL3 EDN1 EDN2 EDN3 EDNRA EDNRB EFCC1 EFEMP1 EFHD2 EFNA5 EFNB1 EFNB2 EGFL7 EGFLAM EGFR EHD2 ELFN2 ELN EMCN EMILIN1 EMILIN2 EML4 EMP2 ENC1 ENDOD1 ENG ENPP2 ENPP3 ENPP6 EOGT EPB41L3 EPB41L4B EPHA3 EPHA4 EPHA7 EPHB1 EPHB2 EPPK1 ERCC6L ERG ESCO2 ESM1 ESPL1 ETNPPL ETV1 EVA1A EVI2A EXO1 EYA2 EYA4 EZH2 F10 F2R F8 FADS1 FADS2 FAIM2 FAM124A FAM167A FANCA FANCB FANCD2 FANCI FAS FASLG FAT4 FBLN1 FBLN2 FBLN5 FBN1 FBN3 FBXL7 FBXO39 FCAMR FCGBP FEN1 FERMT2 FGD5 FGF13 FGF7 FGFR1 FGFRL1 FGR FHL2 FHL3 FILIP1 FKBP10 FKBP9 FLNA FLRT1 FLRT2 FLT1 FMNL3 FOXM1 FRMD3 FRMD4A FRMD6 FRRS1 FRZB FSBP FSCN1 FSHR FSTL1 FSTL3 FSTL4 FZD1 FZD4 FZD5 FZD7 GABRG3 GALNT14 GALNT17 GAPDH GAS1 GAS2 GATA3 GATA6 GBP1 GBP2 GDF10 GDF11 GDF3 GDF9 GEM GFI1 GFRA1 GFRA2 GFRA4 GGT5 GIMAP8 GJA1 GK5 GLDC GLI2 GLIPR1 GLIS2 GLUL GMDS GMNN GNG10 GNG4 GPC1 GPC2 GPC3 GPM6B GPR15 GPR162 GPR18 GPR20 GPR65 GPR82 GPX3 GRAMD1B GRAP2 GREB1L GREM1 GRID1 GRID2 GRIN3A GRM4 GRP GSN GSTT1 GTSE1 GUCY1A1 GUCY1A2 GUCY1B1 GULP1 GYPC GZMA GZMK H1-1 H1-6 H2AC20 H2AJ H2AX H2BC17 H3C1 H3C13 HAS2 HASPIN HAUS1 HAVCR1 HDAC9 HEBP1 HEG1 HELZ2 HEY1 HEYL HHEX HHIPL1 HIVEP1 HJURP HKDC1 HLA-DPB1 HLF HMCES HMGB2 HOMER2 HOXA3 HOXA4 HOXA5 HOXA7 HOXB4 HOXB5 HPF1 HPSE2 HRH1 HRH2 HS3ST3A1 HS3ST3B1 HSD17B2 HSP90AB1 HSPA2 HSPB1 HSPB7 HSPB8 HSPB9 HSPG2 HTRA3 HVCN1 HYAL2 ICE2 ICOS ID1 ID4 IFI6 IFIT5 IFNLR1 IGF1 IGF2 IGF2BP3 IGFBP4 IGFBP5 IGFBP7 IL10RA IL12RB2 IL18 IL1R1 IL1RAPL1 IL34 IL7 IL9R IMPA2 INCENP INPP4B IPCEF1 IQGAP3 IRAG1 IRF1 IRF2BPL IRF4 ISYNA1 ITGA1 ITGA11 ITGA8 ITGA9 ITGB1 ITGB4 ITGBL1 ITIH5 JAG1 JAKMIP2 JAM2 JCAD JCHAIN JUP KANK3 KANK4 KAZALD1 KCNA1 KCNA2 KCNC1 KCND2 KCNE4 KCNG2 KCNJ8 KCNK12 KCNK3 KCNK4 KCNQ1 KCNS3 KCTD15 KDELR3 KDR KHDRBS3 KIF11 KIF14 KIF15 KIF18B KIF20A KIF23 KIF24 KIF26A KIF2C KIF4B KIRREL1 KIT KITLG KLHL14 KLHL29 KLHL4 KLHL6 KNL1 KNSTRN KPNA2 KRT24 KRT7 KSR1 LACC1 LAG3 LAMA1 LAMA4 LAMA5 LAMB1 LAMB2 LAMC1 LANCL3 LAPTM4B LARGE1 LBR LCAT LCT LDB3 LECT2 LEPR LGR5 LHFPL3 LHFPL7 LIFR LIG1 LIMA1 LIMCH1 LIPG LIPI LMCD1 LMNB1 LMO4 LMOD1 LOX LOXL1 LOXL2 LPAR1 LRIG3 LRMDA LRPAP1 LRRC17 LRRC2 LRRC4C LRRC72 LRRK2 LRRN1 LSM11 LTBP1 LTBP2 LUM LURAP1 LY86 LYG2 LYVE1 LYZ LZTS3 MACROD2 MAD2L1BP MAFA MAP1B MAP3K20 MAP6D1 MAPK4 MARCO MASP1 MASTL MATN2 MB21D2 MBOAT2 MCAM MCM10 MCM2 MCM3 MCM4 MCM5 MCM6 ME3 MECOM MEF2C MEGF10 MEGF6 MEIS1 MEIS2 MELK METTL27 MEX3B MFAP2 MGAT4D MGP MIF MILR1 MITD1 MKI67 MLKL MMP16 MMP17 MMP2 MMRN1 MMRN2 MND1 MOV10 MRAS MRC1 MRNIP MSANTD1 MT4 MTAP MTFR2 MTHFD1 MTHFD1L MTMR7 MX1 MXRA5 MXRA7 MXRA8 MYBL1 MYBL2 MYH10 MYH11 MYH2 MYL4 MYL9 MYLK MYO10 MYO1B MYO1C MYO6 MYOC MYORG MYRF MZB1 NAB2 NALCN NALF2 NAV1 NBEA NCALD NCAM1 NCAM2 NCAPD3 NCAPG NCAPG2 NCAPH NCF4 NCKAP1 NCOA7 NDC80 NEB NECTIN1 NEFH NEIL3 NEK2 NELL2 NEURL1B NFIA NFIB NFIX NGFR NHERF2 NIBAN2 NICOL1 NID1 NID2 NKD1 NKX2-3 NKX2-5 NLK NLRC3 NMRK2 NOS1AP NOVA1 NOX1 NPDC1 NPM3 NPNT NPR1 NPR2 NR2F1 NR2F2 NR3C2 NR5A1 NREP NRP1 NRXN1 NSD2 NSDHL NTF3 NTM NTN3 NTNG1 NTRK2 NTRK3 NTSR1 NUDT1 NUF2 NUP210 NUSAP1 NWD2 NXN OAF OASL OGN OLFML1 OLFML2A OLFML2B ORC2 OSBPL10 OSR1 OTOA OXCT1 P2RX1 P3H3 P4HA2 PA2G4 PAG1 PALLD PALMD PAPPA PAQR9 PARD6G PARPBP PARVA PATL2 PAWR PAX5 PBK PCDH1 PCDH10 PCDH11X PCDH18 PCDHAC2 PCDHGC3 PCNA PCYOX1L PDCD1 PDE1C PDE2A PDGFC PDGFRA PDGFRB PDLIM1 PDLIM3 PDLIM4 PDZRN3 PEAK1 PEAK3 PER2 PFAS PFKP PGAM1 PGK2 PGM5 PHACTR1 PHF19 PHLDA1 PHLDB2 PHOSPHO1 PI15 PIK3AP1 PIK3IP1 PINLYP PKD2 PKDCC PKLR PKMYT1 PKN3 PKP4 PLAC9 PLAGL1 PLCB1 PLCD1 PLCG1 PLCL1 PLD4 PLEKHA6 PLEKHA7 PLEKHO1 PLK1 PLK2 PLOD2 PLPP2 PLPP3 PLPP4 PLPPR3 PLPPR5 PMEPA1 PML PODN PODXL2 POGLUT3 POLA2 POLD1 POLE POLN POPDC1 POU2AF1 POU2AF3 PPEF2 PPIC PPL PPM1L PPP1R3C PRC1 PRDM1 PRELP PREX2 PRICKLE2 PRIMA1 PRKAR1B PRKCD PRKG1 PRKN PRODH PROS1 PROX1 PRPS2 PRR11 PRRG1 PRRX1 PRSS12 PRSS23 PRSS35 PRXL2A PSD2 PSIP1 PSTPIP1 PTGS1 PTGS2 PTN PTPN14 PTPN21 PTPRD PTPRF PTPRG PTPRQ PTPRS PTPRU PTPRZ1 PTTG2 PXDNL PXYLP1 RAB23 RAB39A RAB44 RACGAP1 RAD51 RAI14 RAMP2 RAMP3 RAPGEF5 RARB RARRES1 RARRES2 RASAL1 RASAL3 RASGRF1 RASGRP3 RASL11A RASL11B RASSF1 RBL1 RBMS3 RBP4 RBP5 RCAN2 RCN1 RELN REPS2 RERGL RFC3 RGCC RGS3 RGS5 RHBDF1 RHOBTB3 RHOJ RHOU RHPN2 RIF1 RIMS1 RIMS2 RIMS4 RND3 RNF122 RNF149 RNF150 RNF152 RNF19B RNF213 RNF43 ROBO1 ROBO2 ROR2 RORA RP1 RPA3 RRM1 RRM2 RSAD2 RSPO1 RSPO3 RTN4R RUNDC3A RUNX1T1 RUNX2 RYR1 S100A11 S100A6 SAMD9L SAPCD2 SATB1 SBSPON SCG5 SCHIP1 SCUBE2 SDC2 SDC3 SDK1 SDK2 SELP SEMA3A SEMA3C SEMA3D SEMA3E SEMA3F SEMA5A SEPTIN11 SEPTIN5 SERPINB1 SERPINH1 SERTM1 SESN1 SETMAR SFRP1 SFRP2 SGCD SGCG SGMS2 SH2D6 SH3BGRL2 SH3BP5 SH3GL3 SH3PXD2A SH3RF3 SH3TC1 SHANK3 SHCBP1 SHE SHISA2 SHISAL1 SKA3 SLAMF1 SLBP SLC16A2 SLC18A2 SLC19A2 SLC22A3 SLC23A1 SLC24A4 SLC25A38 SLC25A43 SLC27A3 SLC2A10 SLC2A12 SLC37A1 SLC39A13 SLC5A6 SLC60A1 SLC6A8 SLCO2A1 SLCO4A1 SLIT2 SLIT3 SLITRK2 SMARCA4 SMARCD3 SMC2 SMC4 SMIM14 SMO SMOC2 SMOX SMTN SNAP91 SNN SNTA1 SNX24 SNX7 SOBP SOCS4 SOD3 SORBS2 SORCS2 SOX11 SOX17 SOX18 SOX4 SOX5 SPAG16 SPAG5 SPARC SPATS2L SPHKAP SPIC SPOCK1 SPON1 SPRED2 SPTBN2 SQLE SRD5A2 SSBP2 SSPN ST18 ST3GAL3 ST8SIA1 STAB2 STARD13 STAT1 STK17A STMN2 STOX2 STUM STX11 STX7 SULF2 SULT4A1 SWAP70 SYK SYNE2 SYNJ2 SYNM SYNPO SYNPO2 SYT1 SYT9 SYTL1 SYTL5 TACC2 TACR1 TAFA5 TAGLN TARP TASL TATDN3 TBC1D30 TBX21 TBX3 TBXT TCF21 TCF4 TCIM TCN2 TEC TEK TENM2 TENM3 TERF1 TES TF TGFBR3 TGM2 TGM4 THBD THBS1 THEMIS THSD7A THY1 THYN1 TICRR TIE1 TIMD4 TIMELESS TIMP2 TIMP3 TIPE3 TK1 TKTL1 TLE5 TLL1 TLR6 TLR7 TLX1 TM6SF1 TMCC3 TMED3 TMEFF1 TMEFF2 TMEM100 TMEM132A TMEM132B TMEM178B TMEM204 TMEM267 TMEM47 TMEM98 TMTC1 TNC TNFAIP2 TNFRSF13C TNFRSF18 TNFRSF4 TNFRSF8 TNFSF11 TNFSF13B TNFSF4 TNS1 TOP2A TOPBP1 TOX TP63 TPD52 TPM1 TPM2 TPX2 TRABD2B TRAF1 TRAIP TRAK1 TRIL TRIM2 TRIM39 TRPM1 TSHZ3 TSKU TSPAN15 TSPAN17 TSPAN18 TSPAN7 TSPAN8 TTK TTLL9 TUBA1A TUBA4A TXNDC5 TXNRD1 UACA UBE2E2 UBE2L6 UBE2QL1 UBE2T UBE2U UCHL1 UCK2 UGT8 UHRF1 UNC13C UNC5B USP13 UST UTS2B VANGL2 VAT1L VAV2 VDAC2 VEGFA VEGFC VEGFD VLDLR VOPP1 VSIG1 VSTM4 VWC2L VWF WDFY4 WDR76 WFDC1 WLS WNT5A WT1 WTIP XCL1 XDH XKR4 XKR6 XKRX YAP1 YES1 ZAP70 ZBTB20 ZBTB47 ZMIZ1 ZNF385A ZNF385D ZNF462 ZNF503 ZNF516 ZNF521 ZNF608 ZNF831 ZNFX1 ZP1

Column: mmc11.xlsx-Spleen_vΔCHPK_vs_vCHPKwt_RNA-Symbol
Genes (362): ABCC9 ABTB2 ACKR5 ACTA1 ACTA2 ACTG2 ACVRL1 ADAMTS12 ADAMTS15 ADAMTS3 ADAMTS5 ADAMTS7 ADAMTS8 ADGRL4 ADIPOQ AEBP1 AGRN AHNAK2 ALDH3B2 ANGPT4 ANGPTL2 ANKRD13B ANTXR1 ANXA1 ANXA5 APP ARHGAP31 ARHGEF17 ARHGEF9 ARL4C ASTN2 ATOH8 ATP1B4 BAG3 BAMBI BCAR1 BCHE BORA C1QTNF2 C1QTNF3 CACHD1 CAPN5 CASTOR2 CAV1 CAVIN1 CAVIN3 CCBE1 CCDC50 CCDC85C CCR2 CCR5 CCR8 CD1C CD200R1 CD28 CD4 CD5 CD79B CDH4 CDR2 CDYL2 CECR2 CELSR2 CENPN CENPO CEP55 CFD CLEC3B CLMP CLSTN3 COL12A1 COL14A1 COL18A1 COL1A1 COL1A2 COL22A1 COL3A1 COL6A3 CPE CPEB2 CPXM2 CR1 CRIP2 CRISPLD2 CSRP1 CSRP2 CTNNA2 CTSK CXCL12 CXCL13 CYBB CYGB CYP2D6 DACT1 DCK DCN DCTD DDR2 DDRGK1 DEPDC1B DEPTOR DES DGKI DHCR24 DMD DNAAF9 DOCK1 DTL EFEMP1 EFNB1 EGFLAM ELN EMCN EMILIN2 EML4 EMP2 ENG ENPP2 ENPP6 EPHA7 EPHB1 FAIM2 FAM124A FBLN1 FCAMR FCGBP FGF13 FGFR1 FGR FILIP1 FKBP10 FKBP9 FLT1 FSHR FSTL4 GDF3 GFI1 GFRA1 GFRA2 GFRA3 GFRA4 GK5 GNG4 GPC1 GPC2 GPC3 GPX3 GRAP2 GRIN3A GRM4 GTSE1 HDAC9 HHEX HLA-DMB HLA-DPB1 HMCES HOXB4 HRH2 HS3ST3B1 HSD17B2 HSPB8 HSPB9 HSPG2 ICOS IGF2BP3 IGFBP4 IGFBP7 IL18 IL34 INPP4B ISYNA1 ITGA8 ITGB1 ITIH5 JAG1 JCAD JUP KANK3 KAZALD1 KCNA1 KCNG2 KCNJ8 KIF26A KIRREL1 KIT KLHL4 KPNA2 LAMA5 LAMB1 LAMB2 LAMC1 LAPTM4B LECT2 LMO4 LOX LPAR1 LPL LRRN1 LUM LYVE1 LYZ MAL2 MARCO MBOAT1 MCAM MEIS1 MEIS2 MITD1 MMP16 MMP2 MMRN1 MRAS MRC1 MTMR7 MXRA5 MXRA8 MYBL1 MYH11 MYO10 MYO1B MZB1 NALF2 NCAM1 NDC80 NECTIN1 NFIA NFIB NFIC NGFR NHERF2 NICOL1 NLK NMRK2 NPNT NPR1 NPR3 NR2F1 NR2F2 NR5A1 NREP NRXN1 NTM NTRK3 OGN OLFML2B OSBPL10 P2RX1 PAX5 PCDHGC3 PDE2A PDLIM4 PGM5 PIK3AP1 PKDCC PLD4 PLPP2 PLXND1 POU2AF1 POU2AF3 PRDM1 PRODH PSIP1 PTPRN2 PTPRS PTPRU RAMP2 RARRES2 RASSF1 RELN RGS5 RHBDF1 RHOJ RHOU RIMS1 RNF149 RNF152 RORA RRM2 RTN4R RUNX2 RYR1 S100A11 SATB1 SDC3 SEMA3C SEMA3D SEMA3F SEMA5A SERPINB1 SESN1 SETMAR SH2D6 SHANK3 SHISA2 SHISAL1 SLAMF1 SLC16A2 SLC18A2 SLC44A5 SLC49A3 SLCO4A1 SLIT3 SLITRK2 SMO SNN SORCS2 SOX18 SOX4 SPARC SPIC SQLE SSBP2 SULF2 SULT4A1 SV2B SWAP70 SYNPO SYTL1 SYTL5 TACR1 TAGLN TARP TASL TBX21 TCF4 TCIM TEAD1 TENT5C TERF1 TES TF TGFBI TGFBR3 TGM2 TGM4 THBD THBS1 TIMD4 TINAGL1 TLX1 TNC TNFRSF13C TNFRSF8 TOX TP63 TPM2 TRIM39 TSPAN17 UBE2QL1 UGT8 UHRF1 VANGL2 VAV2 VEGFD VKORC1 VSTM4 WT1 ZAP70 ZMIZ1 ZNF462 ZNF608 ZNF831

Column: mmc11.xlsx-Spleen_vΔCHPK_vs_vCHPKwt_RNA-Ensembl_Entrez_Gene_GenBank_Gene_Symbol_-_human_HUGO_HGNC_Entrez_Gene_Gene_Symbol_-_rat_Entrez_Gene_GenPept
Genes (354): ABCC9 ABTB2 ACKR5 ACTA1 ACTA2 ACTG2 ACVRL1 ADAMTS12 ADAMTS15 ADAMTS3 ADAMTS5 ADAMTS7 ADAMTS8 ADGRL4 ADIPOQ AEBP1 AGRN AHNAK2 ALDH3B2 ANGPT4 ANGPTL2 ANKRD13B ANTXR1 ANXA1 ANXA5 APP ARHGAP31 ARHGEF17 ARHGEF9 ARL4C ASTN2 ATOH8 ATP1B4 BAG3 BAMBI BCAR1 BCHE BORA C1QTNF2 C1QTNF3 CACHD1 CAPN5 CASTOR2 CAV1 CAVIN1 CAVIN3 CCBE1 CCDC50 CCDC85C CCR2 CCR5 CD1C CD200R1 CD28 CD4 CD5 CD79B CDH4 CDR2 CDYL2 CECR2 CELSR2 CENPN CENPO CENPS CEP55 CFD CLEC3B CLMP CLSTN3 COL12A1 COL14A1 COL18A1 COL1A1 COL1A2 COL22A1 COL3A1 COL6A3 CPE CPEB2 CPXM2 CR1 CRIP2 CRISPLD2 CSRP1 CSRP2 CTNNA2 CTSK CXCL12 CXCL13 CYBB CYGB CYP2D6 DACT1 DCK DCN DCTD DDR2 DDRGK1 DEPDC1B DEPTOR DES DGKI DHCR24 DMD DNAAF9 DOCK1 DTL EFEMP1 EFNB1 EGFLAM ELN EMCN EMILIN2 EML4 EMP2 ENG ENPP2 ENPP6 EPHA7 EPHB1 FAIM2 FAM124A FBLN1 FGF13 FGFR1 FGR FILIP1 FKBP10 FKBP9 FLT1 FSHR FSTL4 GDF3 GFI1 GFRA1 GFRA2 GFRA3 GFRA4 GK5 GNG4 GPC1 GPC2 GPC3 GPX3 GRAP2 GRIN3A GRM4 GTSE1 HDAC9 HHEX HMCES HOXB4 HRH2 HSD17B2 HSPB8 HSPB9 HSPG2 ICOS ICOSLG IGF2BP3 IGFBP4 IGFBP7 IGLL1 IL18 IL34 INPP4B ISYNA1 ITGA8 ITGB1 ITIH5 JAG1 JCAD JUP KANK3 KAZALD1 KCNA1 KCNG2 KCNJ8 KIF26A KIRREL1 KIT KLHL4 KPNA2 LAMA5 LAMB1 LAMB2 LAMC1 LAPTM4B LECT2 LMO4 LOX LPAR1 LPL LRRN1 LUM LYVE1 LYZ MAL2 MARCO MBOAT1 MCAM MEIS1 MEIS2 MITD1 MMP16 MMP2 MMRN1 MRAS MRC1 MTMR7 MXRA5 MXRA8 MYBL1 MYH11 MYO10 MYO1B MZB1 NALF2 NCAM1 NDC80 NECTIN1 NFIA NFIB NFIC NGFR NHERF2 NICOL1 NLK NMRK2 NPNT NPR3 NR2F1 NR2F2 NR5A1 NREP NRXN1 NTM NTRK3 OGN OLFML2B OSBPL10 P2RX1 PAX5 PCDHGC3 PDE2A PDLIM4 PGM5 PIK3AP1 PLD4 PLPP2 PLXND1 POU2AF1 POU2AF3 PRDM1 PRODH PSIP1 PTPRN2 PTPRS PTPRU RAMP2 RARRES2 RASSF1 RELN RGS5 RHBDF1 RHOJ RHOU RIMS1 RNF149 RNF152 RORA RRM2 RTN4R RUNX2 S100A11 SATB1 SDC3 SEMA3C SEMA3D SEMA3F SEMA5A SERPINB1 SESN1 SETMAR SH2D6 SHANK3 SHISA2 SHISAL1 SLAMF1 SLC16A2 SLC18A2 SLC44A5 SLC49A3 SLCO4A1 SLIT3 SMO SNN SORCS2 SOX18 SOX4 SPARC SPIC SQLE SSBP2 SULF2 SULT4A1 SV2B SWAP70 SYNPO SYTL1 SYTL5 TACR1 TAGLN TARP TASL TBX21 TCF4 TCIM TEAD1 TENT5C TERF1 TES TF TGFBI TGFBR3 TGM2 TGM4 THBD THBS1 TIMD4 TINAGL1 TLX1 TNC TNFRSF13C TNFRSF8 TOX TP63 TPM2 TSPAN17 UBE2QL1 UGT8 UHRF1 VANGL2 VAV2 VEGFD VKORC1 VSTM4 WT1 ZAP70 ZMIZ1 ZNF462 ZNF608 ZNF831

Column: mmc11.xlsx-Skin_vCHPKwt_vs_Mock_PhosPho-Symbol
Genes (70): ADK AHCY AHNAK2 ALDH3B1 ANXA1 ANXA2 ARL8B CA2 CNDP2 COL6A1 COL6A2 CROT CTH CTSA CTSB CTTN DDX1 EFEMP1 EHD2 EIF2S3 EIF3D EIF3F EIF3G EIF3H ERP44 FABP4 FBN1 GALC GAN GAPDH GBP2 HBE1 HBS1L HEPHL1 HNRNPH3 HSPB8 IFIH1 KRT5 LAMA5 METAP1 MYH9 NAMPT NEU2 NID1 PA2G4 PADI1 PLA2G4E QSOX1 RPL10A RPL27A RPL37A RPL7A RPL8 RPS21 RPS23 S100A6 SEPTIN11 SKIC8 TJP1 TNC TOMM70 TPM3 TUBB6 TXN UFD1 UQCRC2 USP7 VDAC2 WDR26 ZNF185

Column: mmc11.xlsx-Skin_vCHPKwtvs_Mock_Global-Symbol
Genes (306): A2ML1 AACS ABCD3 ABHD12B ACACA ACADS ACLY ACOX1 ACTN1 ACTN2 ACTR3 ADA AGO3 AGPS AGT AHNAK2 AHSA1 AIFM1 AK1 AKT1 AKT2 ALDH18A1 ALDH3B2 ANKRD22 ANP32E ANXA1 ANXA2 ANXA4 APPL1 ARF4 ARHGDIB ARL1 ATP6V1H B2M BAIAP2 BCAP29 BDH1 C5 CA2 CAPN11 CAPN2 CAPRIN1 CD44 CDK5RAP3 CDV3 CLIC2 CLIC3 CMPK1 CMPK2 CNP COL1A1 COL1A2 COPA COPG2 COPS2 CORO1C CPEB2 CPT1A CRABP1 CRLF3 CROT CS CSE1L CSK CTSA CTSC CYB5B CYP51A1 DCN DCXR DGKA DHRS4 DIAPH2 DNAJA1 DSG2 DYNC1H1 DYNLRB2 DYNLT3 EIF3J ERAP1 ERI3 EXOC3 EXOC4 FAAH2 FABP3 FABP5 FAF1 FAF2 FASN FBXO32 FDPS FHL3 FLII FNTA FUS GALE GBP1 GBP2 GCN1 GIMAP8 GIPC1 GORASP2 GPD1L GPS1 GSN GTPBP1 HACD3 HACL1 HLA-A HMOX2 HOOK3 HSD17B12 HSD3B1 HSDL1 HSPA4L HSPD1 HSPH1 HTATIP2 IDE IDI2 IFI35 IFIH1 IFIT5 IGSF9 IL4I1 INF2 IPO7 IQGAP3 ITGAV ITPRID2 KIF5B KRT13 KRT17 KRT5 KRT6A LAMP2 LARP4B LCP1 LEMD2 LONP1 LY86 LYG2 LYZ MAPK14 MBNL3 MECR MICOS10 MOGAT1 MOV10 MT-CO2 MTMR9 MVP MX2 MYH9 MYO18A MYO1B NAA15 NAA25 NAGK NAMPT NAPG NAXD NCF2 NCSTN NDRG1 NDUFA5 NDUFC2 NDUFS7 NDUFS8 NEK7 NFE2L1 NMI NT5C1B NT5C2 NUDT5 NUP54 NWD1 OASL OGT OXCT1 PADI1 PAPSS1 PCNA PDCL3 PDHA2 PEA15 PEF1 PGD PHB2 PHPT1 PHYHIPL PIGK PIGT PITRM1 PLA2G4E POFUT1 POLR2B POR PPIF PPIL3 PPP4R1 PRCP PRDX1 PRDX6 PRPSAP1 PSMA4 PSMF1 PSMG1 PSMG2 PTGR1 QNG1 RAB11A RAB18 RAB21 RAB27A RAB2A RAB2B RABGGTB RAC2 RBM12 RNH1 RPL22L1 RPL35A RPLP1 RPLP2 RPS13 RPS19 RPS21 RPS28 RPS6KA3 RRAGA RRAS RTN3 S100A10 SAE1 SAMHD1 SCCPDH SCIN SDR16C5 SEC24A SEPHS1 SERBP1 SERPINA1 SERPINA12 SERPINB10 SERPINB6 SLC25A1 SLC25A17 SLC25A24 SLC27A4 SMPDL3A SPR SQSTM1 SRI SRPRA SRSF11 SRSF3 STAT1 STAT3 STK26 STXBP1 SULT1B1 SUN2 TAPBP TARS3 TF TFPI2 THRAP3 THYN1 TMED5 TMEM120A TMEM43 TMOD3 TPD52L2 TRAPPC11 TRIM25 TRIM27 TSFM TSPO TSTD1 TUBB2B TWF2 TXNRD1 UBA3 UBA6 UBE2H UBE2L6 UGDH UGGT1 UGP2 UNC119B UNC45A UQCR10 USP10 USP9Y VAPA VCL VPS26B VPS35 VSNL1 WDR1 XPO7 YBX1 YKT6 YWHAQ ZNF185

Column: mmc11.xlsx-Skin_vΔCHPK_vs_vCHPKwt_Global-Symbol
Genes (16): ABI1 API5 CAPRIN1 CDV3 COX5B EIF4G3 EIF5A2 GGPS1 NUCLEOLIN PDCD4 RPL22L1 RSL1D1 SAR1B STAM TIMP2 TNC

Column: mmc11.xlsx-Skin_vΔCHPK_vs_vCHPKwt_Phospho-Symbol
Genes (179): AADAC ACAA2 ACAT2 ACSL5 ADK AHCY ALDH18A1 ANP32A ANXA7 AP2A2 APPL2 ARHGAP1 ARPC2 ATIC ATL2 ATP5F1C ATP6V1A ATP6V1B2 ATP6V1C1 ATP6V1D BTF3 CAND1 CANX CCT2 CCT5 CCT6A CCT7 CHP1 CLIC2 CNDP2 COPE COPG1 COPS8 COTL1 CTBP1 CTNNB1 CTSB CTSC CTTN DCTN2 DDB1 DDX1 DDX3X DLG1 DYNC1H1 ECH1 EFEMP1 EIF3E EIF3G EIF3H EIF3L FASN FGB FH FN1 FSCN1 GALC GAPDH GOT2 GSPT2 HADHA HEPHL1 HEXB HK1 HNRNPA1 HNRNPK HSD17B10 HSPA9 HSPBP1 HSPD1 IARS1 IFIH1 IGF2R IGSF9 ILF2 IMMT IQGAP2 IST1 ITIH2 KPNA6 KPNB1 KRT75 LCP1 LMAN2L MDH1 MFSD6 MOV10 MT-CO2 MYL12B NAA15 NAMPT NAXE NDUFA10 NFE2L1 NOP58 NSF NUP155 OASL OXCT1 PABPC1 PDCD6 PDCD6IP PDLIM1 PEPD PFKP PGM2 PGP PHB1 PLCD1 PLG PLIN2 PLIN3 PRDX6 PREP PRPF19 PRPS1L1 PRRC1 PSMA6 PSMD1 PSMD11 PSMD12 PSMD7 RAB11B RAB5A RAB5B RANBP6 RBBP7 RBM3 RBMXL3 RCC1 RPL10 RPL10A RPL11 RPL15 RPL22 RPL5 RPL7A RPS21 RUVBL1 SBDS SCIN SEC13 SERPINC1 SERPINF2 SKIC8 SLC25A6 SPINK5 SPTAN1 SPTLC1 SSR1 STAT1 TF TKTL1 TMED10 TMED2 TOMM70 TPM3 TRAPPC13 TRIP12 TST TWF2 TXN TXNL1 UBA2 UBAP2L UGGT1 UGP2 UPF1 UQCRC1 UQCRC2 USP7 VAT1 VDAC1 VDAC3 VILL VIM VPS35 WDR1 WDR26
